Paper: PMC5110395
Gene lists read by software from the paper's tables and supplementary files (Rummagene). Names were converted to human gene symbols, whatever the organism studied; row order is not kept.

Column: v1.xml-Table_4-Gene_name
Genes (16): GNA11, GNA13, GNAI1, GNAI2, GNAI3, GNAO1, GNAQ, GNAZ, MAP2K2, MAP2K3, MAP2K4, MAP4K4, OR2AG1, PLAUR, SPAG9, STK24

Column: v1.xml-Table_5-Protein_name
Genes (37): AGT, AHSG, APOA2, APOA4, AZGP1, COL4A1, COL4A2, FGB, HPX, HRG, HRNR, KPRP, KRT1, KRT10, KRT13, KRT14, KRT16, KRT17, KRT2, KRT3, KRT4, KRT5, KRT6A, KRT6B, KRT7, KRT78, KRT8, KRT9, LUM, OGN, PKP1, PRELP, SERPINC1, SERPING1, SERPINI2, SIGLEC16, SLC25A18
